Gene lists read by software from the paper's tables and supplementary files (Rummagene). Names were converted to human gene symbols, whatever the organism studied; row order is not kept.

Genes (10): CLEC16A, AHI1, GSDMB, CD28, CALHM6, BTC, HLA-DQB1, TNFSF15, KLRG1, NPHS1
Column: v1.xml-Table_1-Gene

Paper: PMC13518090
